Paper: PMC6314442
Source: Rummagene, which extracts columns of genes from supplementary tables. Genes are given as human symbols even where the study used another organism, and not in the table's order.

Column: NIHMS80309-supplement-Annexes.xlsx-Sheet_A2-Table_S17_Genes_with_signatures_of_positive_selection_in_C_abingdonii
Genes (1512): RP2, SLC25A32, RFC1, MAPK13, ARPC3, BMP10, LBH, RTF1, LRRC14B, GSX1, HMOX1, C1R, ITGB3, HAAO, SNRPG, CNOT6L, DRG1, TTC39C, LIN7A, PGAP6, MRAP2, ADI1, TPR, INTS8, DSCAM, PUS1, DUSP7, HAL, ECPAS, PNPLA2, CCNG1, ADARB2, ELL, REXO4, CCDC39, HARBI1, ERLEC1, TAF8, SLC34A2, PRCP, CCNA2, DENND2D, TMEM208, POLR2B, DUSP29, SMPDL3B, PELI1, JAGN1, ZC3H15, XK, CUL5, ZBTB17, GID4, SLC52A3, DMRT3, FANCI, GRPEL1, GPRC6A, ITIH2, CYTIP, NUSAP1, MTPN, MMP17, DIPK1C, MVK, TNNI1, SERPINF2, VPS35, MRC2, SAMHD1, GPHB5, FNTA, MRPL32, UBE2J1, CCDC102A, BEGAIN, RNF10, PSTK, GJD4, KLHL40, RABGAP1, DNAL1, RGS9BP, SLC38A7, BMP15, PRPF38A, RBM22, LCMT1, SDR39U1, GNAT1, JOSD1, C2orf69, ZNF593, MC3R, FSTL1, IPO5, ENTPD2, SNRNP200, UBE2QL1, IRF2BPL, AGMAT, HK1, SRP9, CAAP1, TEX10, TMF1, PGM2, RUVBL1, FZD5, TUBE1, AQP3, SST, C6orf62, PROCR, PLCXD2, PRKAA2, DCN, DPP7, RRAS2, TRIM71, ELFN2, DHX15, BECN1, ACE, COG5, DHX37, TCFL5, MGST3, ISM1, LSM6, MPEG1, SFN, LSM3, AVEN, DNAJC8, SF3B5, IRF6, KCNS2, IVNS1ABP, STAM, PLXNB2, PLK3, ALG9, CDT1, UMPS, POLQ, IL1R2, TEKT4, MAP3K3, CDYL2, XPR1, IFT52, HDC, ANKH, PRKAR2A, CDC40, IGFBP5, SARDH, BICD1, NEU4, DNAJA2, RAD51D, PDC, MAPKAPK2, RPL10A, TIMM22, RAD54L, KCMF1, ODC1, SBK2, NPC1, PHF24, TRAPPC6B, NFKBIA, PON2, WSCD2, HTATSF1, MB, MYF6, AMZ1, HSPA14, TMEM65, STAR, SCN2B, NSUN4, MOV10, ABHD10, HSPA13, PSKH1, CLSTN3, PPID, CCT5, SCNN1A, GOLGA5, GOSR2, LRP2, RNF146, EAF1, GPR19, ZW10, LTO1, FDXR, DNAJB14, VPS18, SLC18A3, CFL2, WWOX, C1orf50, KCNG1, LAP3, IFITM5, PLCXD3, PEX13, HELLS, GNG5, FPGT, NUCLEOLIN, EARS2, RPRML, ACSS1, WDR6, BLTP3B, ATP6V1D, GTPBP8, ASAH1, YWHAG, ARF6, SHPRH, COX18, UBE2Z, OGA, PPM1A, OGFOD1, TCF21, PLA1A, RBM20, PSMG3, NDST1, PRL, RRAGD, COTL1, LONP1, IBA57, PLAGL2, NDUFB8, GDE1, L2HGDH, RSAD2, SCD5, KLHL10, FRG1, DDX27, HSPE1, TIMP2, GPR142, CCNL1, SLC16A1, SF3B1, LTN1, FBXO48, UTP20, SLC32A1, AVL9, FNBP4, PPIE, COMMD6, RAB33B, HSPBAP1, POLR3B, RAB20, SELENOT, DMRT2, OTOP1, SLC8B1, RBBP5, UBXN6, MMUT, CDK7, PPP1R3C, FKBP14, ALG8, PPP1R15B, ISCU, SEC13, YY1, FASN, KIF4A, CD151, RPS3A, DCPS, AMT, BARX1, RPL18A, GOLM1, HTR3A, TMA16, DESI1, PIAS1, CCBE1, ST6GALNAC5, ACKR5, CCT3, TMPRSS15, GFOD2, ID2, IL20RA, PIM3, RNF216, SARM1, RAG1, SUMF2, RASD1, SAXO2, PCNA, KCNK5, CASP6, GLO1, FOXI1, CENPM, MRPL45, MALSU1, SLC25A21, CALHM2, RPL3, TBL1XR1, KCNE2, FBXL15, UBFD1, ARL6IP5, SLC3A1, EPDR1, DLGAP5, VIM, DDX28, SAT1, DRG2, RCAN3, SLC1A1, KCNF1, PPL, POLE, CSDC2, DAPP1, ITPA, MRPL37, PIDD1, ABCF3, RHOC, SOST, TPCN2, GCC2, HDIP1, ZNF292, SNX17, ALPK1, ALDH7A1, POLR3F, ADAMTS1, SPCS3, TAF13, FMOD, DOCK8, MACO1, GTPBP10, ACOX3, PSMD5, TAGAP, ESYT3, NDUFA8, SACK1B, KCNA1, FBXL14, CCDC186, CHD4, TMIGD1, SEC23A, HBEGF, ASB1, CNPY3, CDH23, ARL14EPL, DYRK2, NDFIP1, FAM163A, MRPL15, PDGFD, CLTRN, STXBP6, SLC46A1, RAB4A, EMC7, CCDC89, FOXRED2, CEP120, OCRL, KCNJ1, PM20D1, EMP2, GDF5, KDSR, GPA33, AIP, MECR, RACK1, F2R, SUCLA2, PTDSS2, COG8, GPR88, VAC14, MAB21L1, RMND5A, FGF3, MRPL22, SLA, NMBR, MSH2, CCDC177, RNF222, DDX20, NUDT1, KCNS1, MMRN2, PDE11A, CDC37L1, DCAF13, GLCCI1, NTF3, NENF, TTK, PRKAB2, TMED5, SGCB, DNA2, PINK1, LIPC, CCN1, CD180, TGM2, HTR5A, DCXR, TIPARP, BRI3BP, TMEM198, B4GALNT3, FNDC11, LATS1, RFX6, TP53BP1, KIF5B, EIF5B, DGCR6, CLPX, ISOC1, JAG1, RBM46, PROM2, PSAT1, ZNF804A, RHCG, MYBL1, KCNJ2, XPNPEP3, UBE2G2, NDUFA6, CHST2, STC2, CNN3, STRIP1, CTHRC1, MTMR6, GPER1, LRIT2, RHOB, COL1A2, CLXN, MTFMT, E2F7, ECHDC2, DNAJB9, DCAF7, NEUROD4, TRPM2, ATG4C, PLBD1, CUL3, SURF2, PRR16, MCTS1, DDX18, TGFB3, CAVIN4, QDPR, USP53, RSPH9, PRKX, PI4K2A, TMBIM4, UQCRFS1, VRTN, GPR6, OTUD6B, COX7A2L, RFX7, CDC20, PSTPIP2, SLC38A1, CCDC80, PTGES, ASXL1, CSNK1E, GLYCTK, BMP2, SGPP2, PEX3, SASH3, DUSP14, NOL11, EIF2S3, PMPCA, SMARCAD1, TOMM20, MARS2, ASMT, OXSM, TMEM39A, ANLN, BRS3, HRH1, ABTB3, RIOK3, SLC4A3, FAM131A, CASTOR2, CMTR1, NCAPG2, TTYH2, PDCL3, NEFM, LEMD2, TTL, CISH, FASTKD3, GPR39, TFAM, SNAP25, LACTBL1, HTR2B, ATOH7, SRP14, GDAP1, AHSG, TMEM45B, NDUFV2, DBX1, ATP5PO, PRKAR1A, COG4, RIMOC1, ENDOV, IMPA2, ETNPPL, PPM1L, SEC22B, SMYD4, LARS2, TMEM165, KCNV1, ATP1B1, HSPB3, FTCD, TAOK3, ADRB2, MCM10, KCNJ8, BLOC1S4, RYBP, TBX15, CCKAR, GMEB2, PLPBP, ECI1, GPR143, SCARF2, GTF3C4, EXOSC10, CROT, EPHX4, SMNDC1, KCNA10, AGPAT2, WDR77, TOR3A, SACS, B3GALT6, MEI1, LRATD2, RNF139, RCC1, WSB1, RPIA, GPR17, NPHS2, MINAR1, EIF2B2, GPR119, CIDEA, PEX14, HSPB8, SC5D, SSTR1, PSMD3, FCF1, LRRC30, GDPD1, RPAP1, NMNAT2, MAGT1, TEX11, CLRN2, EIF2S2, GDI2, SGSM3, COL5A2, PHF6, TBL2, LYSMD3, TRPV1, CRLF3, COPB2, CHRNG, EMG1, FLRT3, MED19, PIK3AP1, KCNK18, LRRN1, EMC2, CLYBL, PARP16, COQ3, NUDT6, DUSP5, RNF2, METAP2, UTP25, PDX1, HPS5, RPS8, ABCB9, ZMAT2, EIF3B, FBXL7, DCT, NAA25, SSR3, HAUS2, SLC35E3, PSMB7, TSG101, PSMD11, FAM234B, TMEM115, RINT1, HOXA2, CHUK, ZMPSTE24, MTPAP, EIF4G2, PSMA3, ITGAV, PPP1R16B, TMEM38A, RPE65, CDR2L, SETD7, UPK1B, WNT5B, SERINC5, FAH, IRAK4, C3orf52, SERPINA10, CASR, GEM, OAF, NOTUM, RGS16, DNALI1, NAMPT, GUCA1A, AAMP, METTL14, KLHL34, BATF3, NRSN1, LZTS3, HPDL, NUDT3, CTU2, CHSY1, KPNB1, LMBRD2, CYBRD1, MC2R, MLST8, GPR37L1, SNW1, HVCN1, SLC67A1, CHCHD4, ARL4A, HTRA1, MRPS35, TM2D2, MLEC, MRPS14, GATB, CCDC3, RPL35, ALDH2, ATMIN, CFAP69, HTR6, GPI, CHIC2, MTRES1, WEE1, GLUL, NAPEPLD, NCAPD3, SLC38A9, KLHL42, PLK2, BARX2, B3GLCT, RPS2, ANO1, CALHM3, CHMP5, MTIF2, CENPN, PRDM14, TSNAXIP1, HAS3, B3GALNT2, TFB2M, HIF1AN, BACE1, ST8SIA1, ING3, USP1, ABRAXAS2, CDKL1, SLC16A12, SLC35B1, HELZ2, JUN, TRIM2, KIF11, IKZF1, NOC2L, FAM171B, TIMP3, DUSP4, HTR1B, SYNJ2, CIAO2B, MANF, ALDH5A1, FBXO45, CCNYL1, ATG3, AQP2, PEX11A, UNC93A, PLA2G15, LCOR, NDUFS7, RGS7BP, PRPH2, UBE3B, SPRYD7, GINS1, SRP19, GABRD, BTBD3, HSD11B2, SLITRK1, SPPL3, IDO2, TADA3, LRAT, CACFD1, PNPLA8, GNA13, RNF113A, UPRT, DYNLT2, RASSF9, ALG1, RRAGA, RASEF, MYOG, CDAN1, MUSTN1, MKRN1, CMPK1, SYDE2, DHRS7, TTC27, OPRL1, CCDC40, ELOVL1, NKX2-5, CINP, OTOL1, FAM114A2, KLF6, HAUS3, FOSL2, CDKN2C, GAN, RPP30, BRAT1, DDX47, CPOX, FGF5, DCTN6, DET1, PSMB3, TUBG1, NR2C2, CBLN2, TDRD5, TBX22, OLFML1, SIX4, ZFAND1, COIL, AHSA1, TWNK, KLHL31, EMILIN3, SERPINB5, FRS2, ARPC2, NEUROD2, POLR2F, PLXND1, BAG3, MTHFD2, FERD3L, EIF2B1, SOSTDC1, RAG2, GPATCH3, C17orf75, KCTD8, RPL7L1, JCHAIN, HEATR6, ITM2B, GFOD1, PFKL, ARC, SBDS, RIOX1, ATP6V1B2, PAX9, BTBD8, IRF2BP2, ITPK1, PPTC7, PIGU, CCT2, ZXDC, FCSK, USP20, MAT2B, QRSL1, BCL2A1, HEY2, LRRC18, PSMD4, STEEP1, ASPNAT, SLC33A1, EDC4, TM9SF3, IFT80, FZD9, C1QTNF5, MRPL43, EXO1, KIF18A, PSMB1, TAX1BP3, SF3B6, PTCD2, KCNJ11, CTNNA1, LMAN2, IGF2, RNPEP, GNS, E4F1, CHRNA6, LMTK2, TAF3, PLOD1, SEC61A1, NXPH2, ABTB2, RBM15B, ANKRD22, NDUFAF7, TOMM70, OSTM1, PM20D2, MYLIP, SUMO1, FGL2, DSCC1, YARS2, CSF1R, TBX19, AARS1, HEBP1, MTRF1L, ESM1, TMEM43, CEP57, LRRTM1, NT5C1A, SNX20, MYMK, SACM1L, HAO1, HEATR3, TALDO1, MXRA8, NCSTN, MBTPS1, YIPF6, TMEM67, RPUSD4, FGG, DPY19L3, SVOP, VRK3, RPA1, YTHDF1, NCS1, SPNS2, PIAS4, UBE2E1, DND1, NOA1, CHMP6, MAEL, GGT7, MRPL18, ZBTB41, SLC60A1, STC1, ATP4B, CPT2, MYBBP1A, THY1, CLEC3A, BAG2, PSMB2, FBXO47, BTBD17, PLEK, HUS1, SPIC, RAD21, HINT1, DNAI7, ELOA, TGFB2, TRMT6, ZNF276, MRPL41, TTLL12, CAPS2, CA10, APOH, BCL6, P4HTM, DNAJB11, VPS26C, EDA, DACT1, FBXO32, TRAF4, RIMS4, SQLE, ESS2, CTR9, ENPP6, CBX4, EFHC2, GLT8D2, API5, CIMIP4, SLC5A7, SLC10A2, EXOSC3, CMAS, RAD50, PRR15L, ATP2C2, HERPUD2, PPP4R3A, HPS6, ILKAP, CXCR5, ATP7A, CNRIP1, ILDR1, ELK3, CSRP3, FEM1B, MEGF9, MEIOB, ATG7, PRCC, PGGHG, LGI2, DLK2, CEP97, TMED8, SYNJ2BP, P2RY13, GPR15, SYAP1, TBC1D22B, HSPD1, RAB11A, SLC25A20, SLC35B4, DUSP26, DEGS1, NCDN, TSN, MTCH2, NARS1, PCK1, PWP1, SERPIND1, CST7, HYPK, GDF9, HS6ST1, SLC35D1, C1GALT1, EEF1B2, SMS, WNT7A, FRK, TRAM2, IRAK1BP1, SRPRA, NUS1, BRAP, LIG4, CCDC6, TYMS, CTNNBL1, PDK4, TKT, LONP2, BACH2, ATG14, BLVRA, NEXMIF, VPS33A, EXOC2, FIBIN, HPS3, CFAP65, TES, LSM1, IGFBP3, FKBP6, LGMN, NAPG, MED18, ITGA4, SCNN1G, CLCN7, ATOX1, EXOC8, THOC7, PCP4, EMX2, AVPR1B, MRPL47, TMEM184B, APCDD1L, CREBL2, MC4R, TSHB, DYNLL2, VEGFC, GUF1, DLAT, WDR43, ATP23, XYLT2, ACOT8, UBASH3B, FADS2, LRIG1, EVX1, TSHZ3, KCNMB4, PNO1, PTCD1, TRAPPC4, RRP12, DOCK5, NSA2, TMEM175, SLC25A17, SLC67A2, CDC5L, CKAP4, DTD1, TRAM1, AP3M2, LEO1, ZNF598, MYOC, SNTA1, ACO2, MATR3, COG3, TBC1D10A, NLRC3, RAPGEF5, GLG1, RTN4IP1, ALS2CL, FAM91A1, CARHSP1, ANAPC7, PDGFRB, TM7SF3, C8B, POGLUT1, DUS3L, LPAR5, SOS2, UQCRB, PIGA, INTS6L, TOP3A, MRPL54, TNNI3K, RNF208, NAA30, FAF2, TNFAIP6, NPEPL1, EAF2, RHOV, ATP5PB, VPS37A, HECTD2, NIP7, FANCB, RPAP2, TICRR, TMEM62, ODAD2, NMUR1, SERINC1, NCF4, VPS25, KMO, CNMD, STK17A, CLVS2, GPRC5A, AK6, MYBPH, MIGA2, SHISA2, EDEM1, SEC11A, ACAA2, COG2, WNT10A, SLC6A20, GLIPR2, COMMD5, OTC, N4BP1, CHLSN, UBQLN4, SNTN, TUBGCP3, DHX57, CDS2, FZD2, CASQ2, BRINP2, TMEM209, UTP11, SOD3, SIM1, AKR1D1, WARS1, NEUROD6, DNAJC9, RIT1, CEP44, DHCR24, EMP1, HHEX, CRLS1, PSMA1, BEND3, MYBL2, ZFP36L1, KDM5A, ETNK1, TRIM23, GCLM, NSMAF, SMCR8, ZZEF1, OCM2, PDCD2, FAM3C, CWC25, PSMA5, SAP30L, WDR27, TMEM222, VIRMA, ENDOG, INPP5J, GCN1, RPL14, DYNLRB1, SOX30, CCND1, CPN1, CHST12, POLR2D, HMGCS2, SELENOO, BACE2, HYI, SOX7, SLC39A9, FGF19, TMC2, NUP133, TOR2A, SOCS3, BHMT, BPNT2, HACL1, CACNG1, FAM8A1, DNAJC2, SPATA20, USP14, AMDHD1, GSC, MAD2L1BP, ASB4, HPD, KLF10, VPS26A, SDAD1, GDF2, ENDOU, PTCD3, NUF2, SGPL1, BEST3, FKBP10, LRRN3, MBTPS2, BPHL, KIAA2013, C1QBP, BATF, LAPTM4A, PLCL2, ZPR1, IL10, TXNDC12, TDO2, KLHDC8B, SNF8, FAM187A, COX15, HDDC2, SLC5A6, OTUD1, GOT1, ACTR6, NOP16, CHMP4C, ADAT1, TTLL4, UROC1, MRPL44, DNAJC10, FAM117B, DUSP6, KLHL8, ARHGEF16, RAB9A, TECTA, DAZL, PCYOX1L, RPA3, MRPL39, MTTP, CCDC42, LRRN4, GEMIN4, LARS1, DNASE1L3, FIRRM, DEDD, CORO2A, MED21, NUDC, NUP107, CCDC137, OBI1, WDFY1, TCHP, SNX18, ARSI, NSL1, GUCA1B, IYD, NMUR2, FRRS1L, POFUT2, FBXO33, MED20, CDC23, TBC1D20, ENPP4, MCM3, TLNRD1, NPLOC4, COLEC10, ROGDI, TBC1D2B, SWAP70, TANGO6, ST3GAL5, SCN3B, UFL1, WBP11, ARF4, GJD2, SLC7A1, ARFGEF2, NT5C1B, CACHD1, DRGX, STOX1, CABLES2, AIF1L, RPS12, CMTM8, ZWILCH, SLC25A38, RIOK2, SIGIRR, UCHL5, ARL4C, STK11, FGF23, RTCB, SMARCA5, PRPF6, RGS21, PARP12, RWDD1, SMAP2, SLC13A2, TECPR1, SLC46A3, NLRX1, DENND11, SLC9A3, SH2D3C, PAXBP1, CH25H, ZPBP2, RPP40, KLHL11, CFAP298, BLMH, NKD1, CAP1, PCDH20, ACAT2, THBS2, ACOX2, PSMC1, ABRA, CTDP1, GALNT10, SLC25A44, AKIRIN2, STK32C, POMP, HOXA7, MXRA5, IL17RD, DNAJC21, ANO9, RAP2B, ODAD4, PCDH1, NSUN2, TRMT13, MLYCD, RGS1, SLC2A10, SLC7A4, SMARCB1, EFHD1, PPT1, RASL11B, CDKN3, PIGH, XPO4, SRA1, SAMTOR, PTGES3, F9, RHOU, NR0B2, TTI1, WLS, KAT2A, VCPIP1, PHF5A, RPF2, PLEKHD1, BLZF1, USP38, PCF11, HPRT1, SPRING1, CD81, RBP3, NCAPH, ERP27, FSHR, TSPAN18, HSPA2, TVP23B, KRT80, TXLNB, DLL1, MTX2, PRMT3, SCCPDH, UNC45B, PHETA1, DECR1, AKAP10, PTEN, IPO8, IVD, METAP1, IRS1, SLC2A6, PYROXD2, ENPEP, ADAMTS15, TRIM66, ARRDC4, MRM3, NIPA1, MRS2, BAG1, ASF1A, AACS, RNF214, KBTBD11, EIF3M, FKBP7, CISD1, ACTR5, THG1L, ERP29, SHCBP1, DHRS11, TAT, LTBP2, MPHOSPH10, SDHAF2, AFMID

Column: NIHMS80309-supplement-Annexes.xlsx-Sheet_A3-Table_S18_Positions_of_interest_within_the_genes_with_signatures_of_positive_selection
Genes (36): HRH1, F2R, CMAS, IL20RA, GDPD1, IL1R2, CCKAR, SGPP2, MALSU1, IRAK1BP1, EMC2, TMEM38A, DIPK1C, MVK, KCNK18, GTPBP10, CREBL2, CRLS1, AHSG, TUBE1, FRRS1L, WDR27, PTCD2, BCL2A1, SRA1, ITM2B, CLRN2, GPR39, ERP27, FGF19, COX18, NTF3, HSPA14, KDSR, VPS35, BAG2

Column: NIHMS80309-supplement-Annexes.xlsx-Sheet_A5-Table_S20_Primers_used_for_validation_of_gene_alterations_identified_in_C_abingdonii_s_genome
Genes (42): MEP1A, RMI2, XRCC5, SMAD4, XRCC6, CDH1, NLN, ATM, CHIA, GZMH, PTPN11, GSK3A, GHR, P2RY8, CMA1, PML, TP53, APOBEC1, TSHR, PRF1, EEF1A1, DCLRE1B, GZMB, NF2, IGF1R, ALDH2, PRSS12, CNDP1, PSEN1, TLR2, STC1, MIF, MYCN, GAPDH, STC2, XPNPEP1, CTSG, TLR8, NEIL1, USP12, IGF2R, TLR5
